Paper: PMC8561387
Gene lists read by software from the paper's tables and supplementary files (Rummagene). Names were converted to human gene symbols, whatever the organism studied; row order is not kept.

Column: mbio.02716-21-st003.xlsx-Table_S3-Unnamed_1
Genes (30): HSD17B4, PEF1, HIGD2A, PTCD3, EGF, DCD, STX7, ATP6V1A, NDUFS6, ERRFI1, IGL, GRB2, MRPS28, MRPL34, TMBIM6, HRNR, AP2S1, CLN6, SLC25A10, ATP6V1B2, CAT, LGALS9B, HLA-B, DEK, PDCD6IP, MRPL42, NDUFA6, SSR3, POLR1F, IVD
